Paper: PMC6478563
Gene lists read by software from the paper's tables and supplementary files (Rummagene). Names were converted to human gene symbols, whatever the organism studied; row order is not kept.

Column: 41380_2018_Article_282.nxml--Ensembl_ID
Caption: regions and genomic regions identified by previous family-based linkage studies of suicidal behaviors (Table S**3**)  Genes in significant SGS regions with supporting evidence of association with suicideBRINP3RGS18INPP1GLSSTAT1NOS3CDK5ASB10NUB1RHEBPRKAG2VIMCTNNA3CCND1GXYLT1HTR2APRKCHMINDY2 (FAM63B)
Genes (18): ASB10 BRINP3 CCND1 CDK5 CTNNA3 GLS GXYLT1 HTR2A INPP1 MINDY2 NOS3 NUB1 PRKAG2 PRKCH RGS18 RHEB STAT1 VIM

Column: 41380_2018_Article_282.nxml--Gene_name
Genes (17): ASB10 BRINP3 CCND1 CDK5 CTNNA3 GLS GXYLT1 HTR2A INPP1 NOS3 NUB1 PRKAG2 PRKCH RGS18 RHEB STAT1 VIM
